Paper: PMC8474491
Gene lists read by software from the paper's tables and supplementary files (Rummagene). Names were converted to human gene symbols, whatever the organism studied; row order is not kept.

Column: main.nxml--Targetable_Alteration
Genes (6): ALK, EGFR, ERBB2, MET, RET, ROS1

Column: mmc3.docx-0-Complete_exon_sequencing
Caption: Supplementary Table 3
Genes (27): AKT1, ALK, APC, AR, ATM, ATR, B2M, BARD1, BCL2L11, BCOR, BLM, BRAF, BRCA1, BRCA2, BRINP3, BRIP1, CARD11, CASP8, CBL, CDH18, CDK4, CDK6, CDKN1A, CDKN2A, CHEK2, CREBBP, CSMD3

Column: mmc3.docx-0-Complete_exon_sequencing_1
Caption: Supplementary Table 3
Genes (34): CTNNB1, CYP2D6, DIS3, DNMT3A, DPYD, EGFR, EMSY, EP300, EPHA3, EPHA5, EPHA7, EPHB1, ERBB2, ERBB3, ERBB4, ESR1, FANCA, FANCI, FAT3, FBXW7, FGF19, FGF3, FGF4, FGFR1, FGFR2, FGFR3, FLT1, FLT3, FLT4, GATA2, GATA3, GRIN2A, H3-5, HGF

Column: mmc3.docx-0-Complete_exon_sequencing_2
Caption: Supplementary Table 3
Genes (34): H1-2, H3C2, H3C8, HRAS, IDH1, IDH2, IGF2, IKZF1, IL7R, INHBA, JAK1, JAK2, KDM5A, KDM6A, KDR, KEAP1, KIT, KMT2D, KRAS, LRP1B, MAP2K1, MAP3K13, MAX, MCL1, MEN1, MET, MLH1, MRE11, MSH2, MSH6, MTOR, MUTYH, MYC, MYCN

Column: mmc3.docx-0-Complete_exon_sequencing_3
Caption: Supplementary Table 3
Genes (34): NAV3, NBN, NF1, NFE2L2, NOTCH1, NRAS, NRG1, NTRK1, NTRK2, NTRK3, PAK5, PALB2, PARP1, PDGFRA, PDGFRB, PIK3C2G, PIK3C3, PIK3CA, PIK3CG, PIK3R1, PMS2, POLD1, POLE, POM121L12, PPP2R1A, PRKDC, PTEN, PTPRD, PTPRT, RAD50, RAD51B, RAD51C, RAD51D, RAD54L

Column: mmc3.docx-0-Complete_exon_sequencing_4
Caption: Supplementary Table 3
Genes (32): RAF1, RARA, RB1, RBM10, RET, RNF43, ROS1, RUNX1, SETD2, SMAD4, SMARCA4, SOX2, SOX9, SPOP, SPTA1, SRC, STAG2, STK11, TBX3, TERT, TGFBR2, TP53, TP63, TRIM58, TRPC5, U2AF1, UGT1A1, VEGFA, VEGFB, VEGFC, VHL, YES1

Column: mmc1.docx-0-Supplementary_Table_1_The_targeted_capture_gene_panel_used_in_tissue_NGS_containing_a_total_of_56_cancer-related_genes
Caption: Supplementary Table 1
Genes (13): AKT1, ALK, BRCA2, CTNNB1, ERBB4, FGFR2, IDH2, KRAS, NOTCH1, NTRK3, RAF1, SMO, TSC2

Column: mmc1.docx-0-Supplementary_Table_1_The_targeted_capture_gene_panel_used_in_tissue_NGS_containing_a_total_of_56_cancer-related_genes_1
Caption: Supplementary Table 1
Genes (12): ALK, CCND1, DDR2, FGF19, FGFR3, JAK1, MAP2K1, NRAS, NRG1, PDGFRA, RB1, STK11

Column: mmc1.docx-0-Supplementary_Table_1_The_targeted_capture_gene_panel_used_in_tissue_NGS_containing_a_total_of_56_cancer-related_genes_2
Caption: Supplementary Table 1
Genes (12): ATM, CDK4, EGFR, FGF3, FLT3, JAK2, MET, NRG1, NTRK1, PIK3CA, RET, TOP2A

Column: mmc1.docx-0-Supplementary_Table_1_The_targeted_capture_gene_panel_used_in_tissue_NGS_containing_a_total_of_56_cancer-related_genes_3
Caption: Supplementary Table 1
Genes (12): BRAF, CDK6, ERBB2, FGF4, HRAS, KDR, MTOR, NTRK1, PTCH1, RET, ROS1, TP53

Column: mmc1.docx-0-Supplementary_Table_1_The_targeted_capture_gene_panel_used_in_tissue_NGS_containing_a_total_of_56_cancer-related_genes_4
Caption: Supplementary Table 1
Genes (12): BRCA1, CDKN2A, ERBB3, FGFR1, IDH1, KIT, MYC, NTRK2, PTEN, ROS1, SMAD4, TSC1
